Paper: PMC11603350
Source: Rummagene, which extracts columns of genes from supplementary tables. Genes are given as human symbols even where the study used another organism, and not in the table's order.

Column: 41533_2024_Article_401.nxml-Table_2-Participant_ID
Genes (7): CNOT11, CKLF, POLR3F, CDK5RAP1, MIEN1, POLR3E, CD82
